Paper: PMC9441494
Gene lists read by software from the paper's tables and supplementary files (Rummagene). Names were converted to human gene symbols, whatever the organism studied; row order is not kept.

Column: Table2.docx-0-Gene_name
Caption: Click here for additional data file
Genes (69): A2M, APCS, APOA4, APOC2, APOC4, ATF6, B4GALT1, BTD, C5, C6, C7, C8A, C8B, C8G, CARMIL1, CCT2, CCT6A, CCT8, CD14, CFB, CFH, CNDP1, COQ5, CP, CPN1, CST3, DEFA1, DNAH8, ECPAS, ENO1, EWSR1, HDAC5, HNRNPAB, HSP90B1, IGFBP1, IGFBP4, ILF3, INHBC, ITIH2, KARS1, LBP, LEP, LGALS3, LRRC47, LSR, MACF1, MFAP5, MYH11, MYOT, PCM1, PF4, PFN1, PLEC, PNRC2, PON3, PRRC2C, PSAP, PYGB, RARRES2, RBMX, RBP4, RNH1, SASH1, SERPINA1, SGTA, SHBG, STAT3, SUB1, ZNF608
